Paper: PMC9780438
Source: Rummagene, which extracts columns of genes from supplementary tables. Genes are given as human symbols even where the study used another organism, and not in the table's order.

Column: DataSheet_1.xlsx-S4-Table_S4_The_prognostic_values_of_ICD-related_genes_in_OS
Caption: through the “Combat” algorithm. The detailed features of the OS patients are shown in **Table S1**  Click here for additional data file
Genes (28): PDIA3 IL1R1 CASP8 IL1B ATG5 IL10 IL6 CALR EIF2AK3 LY96 TNF HSP90AA1 CXCR3 HMGB1 IFNGR1 NT5E MYD88 PRF1 CASP1 IFNA1 ENTPD1 P2RX7 IFNB1 FOXP3 BAX TLR4 IFNG PIK3CA

Column: DataSheet_1.xlsx-S5-Table_S5_Prognostic_analysis_of_103_subtype-related_DEGs_using_a_univariate_Cox_regression_model
Caption: through the “Combat” algorithm. The detailed features of the OS patients are shown in **Table S1**  Click here for additional data file
Genes (103): FOLR2 DPYSL3 RENBP MXRA5 CFI CFH NPC2 ITGB5 IFNGR1 UBE2L6 RAC2 CD53 IFI44L FPR1 VAMP8 GYPC LAPTM5 C2 FCER1G FOLR1 GLIPR1 ATP6AP2 SLCO2B1 MSC LOXL1 GAS6 SPI1 CSF1 S100A9 COL11A2 FAP CD163 IFI44 IL10RA LY86 CTSS DCN CD4 HCLS1 TGFBR2 MX1 TNFRSF1B IRF5 ACTA2 PSMB9 ZYX NPL DLX4 LY96 GBP1 SLC16A10 CCR1 MS4A4A TLR4 APOL1 VSIG4 SLC11A1 CSF1R SLC1A3 CALD1 GALNT14 ALOX5AP SNAI2 GALNT10 RAB3IL1 CXCL12 DKK1 ITGAM HCK MSR1 C3AR1 FBLN1 WAS DNM1 MAF GBP2 CDH2 GNG12 PTPRZ1 OLFML2B CEBPA BAMBI LGALS1 TPP1 TLR7 TMT1A COCH HMOX1 PCOLCE2 TGFBI ISLR RNASE6 EFHD1 TMEM127 TYROBP ARHGDIB MVP GNA15 SLC7A7 EVI2B PLEK DAB2 CORO1A
